Paper: PMC3960630
Source: Rummagene, which extracts columns of genes from supplementary tables. Genes are given as human symbols even where the study used another organism, and not in the table's order.

Column: bjc201480x3.xls-Sheet1-Unnamed_3
Caption: Click here for additional data file
Genes (10): CDH1, CDH2, GAPDH, KRT18, SNAI1, SNAI2, TWIST1, VIM, ZEB1, ZEB2
